Gene lists read by software from the paper's tables and supplementary files (Rummagene). Names were converted to human gene symbols, whatever the organism studied; row order is not kept.

Genes (20): FOXP3, TNFRSF18, NCAM1, CD14, CD27, CD69, KLRB1, CTLA4, CD4, CCR6, CXCR3, ICOS, TIGIT, CD19, CXCR5, CCR7, CCR10, CCR4, IL7R, CD8A
Column: fimmu-12-768113.nxml--Marker
Caption: was added to the cells and incubated for 15 min at room temperature. See **Table 1**  List of antibodies and viability dye used in 31-color spectral flow cytometry panelCD8ViabilityCD4CD161CD14CD69TCRgdCD56CCR6CCR4CD45RAHLA-DrKi-67CXCR3CD45ROCXCR5CCR7CD25CD3CD19CD49bCD127FOXP3TIGITGITRPD-1CCR10CTLA4LAG-3ICOSCD27

Paper: PMC8640183
